Gene lists read by software from the paper's tables and supplementary files (Rummagene). Names were converted to human gene symbols, whatever the organism studied; row order is not kept.

Genes (22): BZW1 DNAAF2 FBLN5 FERMT2 FKBP3 GMFB KLHL28 L2HGDH LRR1 MAPK1IP1L MIS18BP1 NUDCD1 PNP POLE2 PSMC6 PYGL SCFD1 SOCS4 SRPX STYX TIMM9 TMX1
Column: Data_Sheet_1.docx-2-Co-expression_genes
Caption: further validated the outcomes found from the TCGA database (Figures 4D,E, Table 4, and **Supplementary Table 1**)  Click here for additional data file

Paper: PMC8027087
